Paper: PMC12213867
Gene lists read by software from the paper's tables and supplementary files (Rummagene). Names were converted to human gene symbols, whatever the organism studied; row order is not kept.

Column: Table_1.xlsx-Supplementary_Table_2-entity1
Genes (2331): A2M, AANAT, AASS, ABCA1, ABCA12, ABCA4, ABCB1, ABCB7, ABCC1, ABCC2, ABCC3, ABCC4, ABCF1, ABCG1, ABCG2, ABHD6, ACAN, ACAT1, ACE, ACE2, ACKR2, ACKR3, ACKR4, ACLY, ACO2, ACOD1, ACP1, ACP5, ACSL4, ACTG1, ACTN1, ACTR2, ACVR1B, ADA, ADA2, ADAD1, ADAM10, ADAM12, ADAM15, ADAM17, ADAM28, ADAM8, ADAMDEC1, ADAMTS12, ADAMTS13, ADAMTS4, ADAMTS7, ADCY2, ADCYAP1, ADGRE5, ADGRG1, ADIPOQ, ADIPOR1, ADIPOR2, ADM, ADO, ADORA2A, ADORA3, ADRB2, ADSL, AFF2, AFF3, AFP, AGER, AGO2, AGPAT2, AGT, AGTR1, AGTR2, AGXT2, AHNAK, AHNAK2, AHR, AHRR, AICDA, AIF1, AIM2, AIMP1, AIP, AIRE, AKAP12, AKT1, AKT2, ALB, ALCAM, ALDH2, ALG1, ALK, ALKBH5, ALOX15B, ALOX5, AMD1, AMDHD1, AMELX, AMOTL2, AMPD1, AMT, ANG, ANGPT1, ANGPT2, ANGPTL2, ANGPTL4, ANK3, ANKH, ANKRD55, ANO6, ANOS1, ANXA1, ANXA2, ANXA3, AOC3, APC, APCS, APEX1, APLN, APOB, APOC3, APOD, APOE, APOM, AQP1, AQP2, AQP3, AQP4, AQP9, ARAP1, ARAP3, AREG, ARF1, ARF4, ARF6, ARG1, ARG2, ARHGAP12, ARHGAP25, ARHGEF3, ARID5B, ARL14, ARL15, ARL4C, ARNT, ARRB2, ART1, ASAH1, ASCC1, ASH2L, ASIC1, ASIC3, ASPN, ASXL1, ATE1, ATF1, ATF2, ATF3, ATF4, ATF6, ATG16L1, ATG5, ATG7, ATIC, ATM, ATN1, ATP11A, ATP2A1, ATP4A, ATP6V0D2, ATP6V1C1, ATP6V1C2, ATP7A, ATR, ATXN2, AURKA, AVP, AXL, AZGP1, AZU1, B2M, B3GNT2, B4GALT1, BACE2, BACH1, BACH2, BAK1, BANK1, BASP1, BATF3, BAX, BCAT1, BCL10, BCL11A, BCL11B, BCL2, BCL2A1, BCL2L1, BCL2L11, BCL2L12, BCL2L2, BCL3, BCL6, BCR, BDH1, BDNF, BECN1, BGN, BHLHE40, BIRC2, BIRC3, BIRC5, BLK, BLM, BLNK, BMAL1, BMI1, BMP2, BMP4, BMP6, BMP7, BMX, BNIP3, BNIP3L, BPI, BPTF, BRAF, BRD1, BRD2, BRD3, BRD4, BRDT, BST1, BST2, BTK, BTLA, BTNL2, BUB1, C19orf12, C1QA, C1QB, C1QBP, C1QC, C1QTNF3, C1QTNF6, C1R, C1S, C2, C3, C3AR1, C4A, C4B, C4BPA, C4B_2, C5, C5AR1, C5AR2, C6, C9, C9orf72, CA1, CA2, CABIN1, CACNA1C, CADM1, CADM3, CALCA, CALCR, CALCRL, CALR, CAMK4, CAMP, CAPN1, CAPRIN1, CARD11, CARD14, CARD6, CARD8, CARD9, CARF, CARM1, CASP1, CASP3, CASP4, CASP5, CASP7, CASP8, CASP9, CASR, CAT, CAV1, CBL, CBLB, CBS, CBX2, CCBE1, CCDC134, CCDC25, CCDC88C, CCHCR1, CCL1, CCL11, CCL13, CCL15, CCL16, CCL17, CCL18, CCL19, CCL2, CCL20, CCL21, CCL22, CCL24, CCL25, CCL28, CCL3, CCL3L1, CCL4, CCL5, CCL7, CCL8, CCN1, CCN2, CCN3, CCN4, CCN5, CCN6, CCNA2, CCNT1, CCR1, CCR10, CCR2, CCR3, CCR4, CCR5, CCR6, CCR7, CCR8, CCR9, CCRL2, CCT6A, CD109, CD14, CD151, CD160, CD163, CD180, CD19, CD1A, CD1C, CD1D, CD2, CD200, CD209, CD22, CD226, CD24, CD244, CD247, CD248, CD27, CD274, CD276, CD28, CD300C, CD33, CD34, CD36, CD37, CD38, CD3D, CD4, CD40, CD40LG, CD44, CD46, CD47, CD48, CD5, CD52, CD55, CD58, CD59, CD5L, CD6, CD63, CD68, CD69, CD7, CD70, CD74, CD79B, CD80, CD81, CD82, CD83, CD84, CD86, CD8A, CD9, CD99, CDA, CDC37, CDC42, CDC6, CDH11, CDH13, CDK1, CDK2, CDK4, CDK5, CDK5RAP2, CDK6, CDK7, CDK9, CDKN1A, CDKN2A, CDSN, CEACAM1, CEBPB, CEBPD, CEBPE, CEL, CENPA, CENPC, CENPE, CENPF, CENPQ, CEP57, CEP72, CERK, CETP, CFB, CFC1, CFH, CFHR1, CFHR3, CFHR4, CFLAR, CFP, CFTR, CGA, CGAS, CHEK1, CHGA, CHI3L1, CHIC1, CHIT1, CHKA, CHM, CHMP3, CHRM2, CHRM3, CHST11, CIITA, CILP, CIP2A, CIRBP, CIZ1, CKLF, CKS2, CLCF1, CLEC12A, CLEC16A, CLEC4A, CLEC4M, CLEC5A, CLEC7A, CLEC9A, CLIC5, CLN8, CLOCK, CLU, CMA1, CMKLR1, CMTM1, CMTM2, CNDP1, CNMD, CNN2, CNR1, CNR2, CNTF, COBL, COG6, COL11A1, COL11A2, COL1A1, COL2A1, COL4A1, COL4A3, COL4A5, COL5A2, COL6A2, COL6A5, COLEC11, COMMD1, COMMD3, COMP, COPA, COPE, COPS5, CORT, COTL1, CPA3, CPB2, CPSF6, CR1, CR2, CRABP2, CRBN, CREB1, CREB3L4, CREBBP, CREM, CRH, CRHR1, CRK, CRKL, CRP, CRY1, CRY2, CSF1, CSF1R, CSF2, CSF2RA, CSF2RB, CSF3, CSF3R, CSK, CSMD1, CST3, CST5, CSTA, CTCF, CTDNEP1, CTHRC1, CTLA4, CTNNB1, CTSB, CTSC, CTSD, CTSH, CTSK, CTSL, CTSS, CTSZ, CUL1, CUL3, CUL4B, CUTA, CUX1, CX3CL1, CX3CR1, CXCL1, CXCL10, CXCL11, CXCL12, CXCL13, CXCL14, CXCL16, CXCL2, CXCL3, CXCL5, CXCL6, CXCL8, CXCL9, CXCR1, CXCR2, CXCR3, CXCR4, CXCR5, CXCR6, CYB5A, CYBB, CYFIP2, CYLD, CYP11A1, CYP11B1, CYP1A1, CYP1A2, CYP20A1, CYP21A2, CYP24A1, CYP27B1, CYP2C19, CYP2C8, CYP2C9, CYP2D6, CYP2E1, CYP2R1, CYP39A1, CYP3A4, CYP3A5, CYP7B1, CYSLTR1, DAB1, DAP, DBP, DBT, DCC, DCK, DCN, DCSTAMP, DDR2, DDX6, DDX60, DEAF1, DEF6, DEFA6, DEFB1, DEK, DEPTOR, DGAT1, DGKB, DHCR7, DHFR, DHODH, DIAPH2, DICER1, DKK1, DKK3, DLC1, DLD, DLG5, DLGAP5, DLL1, DLX5, DMP1, DNAJA2, DNAJA4, DNAJB11, DNAJB4, DNASE1, DNASE1L3, DNASE2, DNM1L, DNMT1, DNMT3A, DNMT3B, DOCK1, DOCK5, DOT1L, DPP10, DPP4, DPP7, DPYD, DPYSL3, DR1, DRD2, DSC3, DSP, DUS2, DUSP1, DUSP10, DUSP2, DUSP5, DUSP6, DVL1, DVL2, DVL3, DYRK1A, E2F1, E2F2, EAF2, EBF1, EBI3, EBP, ECT2, EDEM1, EDNRB, EEA1, EED, EEF2, EEF2K, EEIG1, EFNA1, EFNB1, EFNB2, EGF, EGFR, EGLN1, EGR1, EGR2, EHD1, EIF2AK1, EIF2AK2, EIF3K, EIF4A3, EIF4E, EIF4G1, EIF5A, ELANE, ELAVL1, ELF1, ELMO1, ELP2, EMCN, EML4, ENO1, ENO2, ENO3, ENOX1, ENPP2, ENTPD1, EOMES, EP300, EPAS1, EPHA2, EPHA4, EPHB4, EPHX2, EPO, EPOR, EPS8, EPSTI1, EPX, ERAP1, ERAP2, ERBB2, ERBB3, EREG, ERN1, ESCO2, ESR1, ESRRA, ESRRB, ETS1, ETS2, ETV7, EVI2A, EVL, EYA4, EZH2, F10, F11R, F13A1, F2, F2RL1, F8, FAAH, FABP4, FABP5, FADD, FADS1, FADS2, FAIM2, FAM13A, FAM167A, FANK1, FAP, FAS, FASN, FAT1, FBP1, FBXO3, FBXW2, FCER1A, FCER1G, FCGR1A, FCGR2A, FCGR2B, FCGR3A, FCGR3B, FCHSD2, FCN1, FCRL3, FCRL4, FCRL5, FCRL6, FEN1, FER, FERMT3, FEZF2, FFAR2, FFAR4, FGA, FGB, FGF1, FGF11, FGF18, FGF19, FGF2, FGF21, FGF23, FGF3, FGF7, FGF9, FGFR1, FGFR2, FGFR3, FGL1, FGL2, FGR, FHL1, FHL3, FICD, FKBP5, FLI1, FLNB, FLOT1, FLRT3, FLT1, FLT3, FMNL1, FMOD, FMR1, FN1, FNDC3A, FNDC5, FOLR3, FOS, FOSB, FOSL1, FOSL2, FOXC1, FOXM1, FOXO1, FOXO3, FOXO4, FOXP3, FOXRED1, FPGS, FPR1, FPR2, FPR3, FSTL1, FTL, FTO, FURIN, FUS, FUT1, FUT2, FUT7, FUT8, FYN, FZD4, FZD8, G6PD, GAA, GAB1, GAB2, GABARAPL1, GADD45A, GADD45B, GAK, GAL, GALNT1, GALNT12, GALT, GAREM1, GAS6, GATA1, GATA2, GATA3, GATA4, GBA1, GC, GCK, GCN1, GDF11, GDF15, GDF5, GFAP, GGH, GGT6, GH2, GIN1, GLA, GLCCI1, GLDC, GLI1, GLS, GLUD2, GNAQ, GNB4, GNLY, GNRHR, GNS, GP1BA, GP2, GP6, GP9, GPATCH8, GPC5, GPD1, GPER1, GPI, GPIHBP1, GPR137B, GPR15, GPR173, GPR183, GPR39, GPR4, GPR65, GPX1, GPX3, GPX4, GRAP2, GRB10, GRB2, GRB7, GREM1, GRIK4, GRIN2A, GRK2, GRK3, GRK6, GRM8, GRN, GRP, GRPR, GSDMA, GSDMB, GSDMD, GSDME, GSK3B, GSTA1, GSTM1, GSTM5, GSTP1, GSTT1, GTF2I, GTF2IRD1, GUCY1A1, GUCY1A2, GUSB, GYG1, GYS1, GZMA, GZMB, GZMH, H1-4, H2AP, H6PD, HACL1, HAL, HAMP, HAP1, HAPLN1, HAS1, HAVCR1, HAVCR2, HBD, HBEGF, HBS1L, HCK, HCLS1, HCST, HDAC1, HDAC10, HDAC2, HDAC3, HDAC4, HDAC6, HDAC8, HDAC9, HDC, HDGF, HELLS, HERC5, HEXA, HEY1, HFE, HGF, HGSNAT, HHAT, HHEX, HHIP, HIF1A, HIF1AN, HIF3A, HIP1, HIPK2, HIRA, HK2, HLA-A, HLA-B, HLA-C, HLA-DMA, HLA-DMB, HLA-DOA, HLA-DPA1, HLA-DPB1, HLA-DQA1, HLA-DQA2, HLA-DQB1, HLA-DRA, HLA-DRB1, HLA-DRB3, HLA-DRB4, HLA-DRB5, HLA-E, HLA-F, HLA-G, HLF, HLX, HMGA2, HMGB1, HMGCR, HMMR, HMOX1, HNF1B, HNF4A, HNRNPA2B1, HNRNPAB, HNRNPD, HNRNPDL, HNRNPL, HOXC4, HOXD10, HOXD13, HOXD9, HPGD, HPSE, HRAS, HRG, HRH4, HSD11B1, HSD3B2, HSF1, HSH2D, HSP90AA1, HSP90AB1, HSP90B1, HSPA1A, HSPA8, HSPB8, HTR2A, HTRA1, HTRA2, HYAL2, HYOU1, IBSP, ICAM1, ICAM4, ICOS, ICOSLG, ID1, ID3, IDH1, IDO1, IFI16, IFI30, IFI35, IFI44, IFI6, IFIH1, IFITM1, IFNA1, IFNAR1, IFNAR2, IFNB1, IFNG, IFNGR2, IFNK, IGF1, IGF1R, IGF2, IGF2BP1, IGF2BP3, IGFBP6, IGH, IGK, IGLL5, IHH, IK, IKBKE, IKZF1, IKZF2, IKZF3, IL10, IL10RA, IL11RA, IL12B, IL13, IL15, IL15RA, IL16, IL17A, IL17C, IL17D, IL17F, IL17RA, IL17RE, IL18, IL18BP, IL18R1, IL18RAP, IL19, IL1A, IL1B, IL1R1, IL1R2, IL1RAPL1, IL1RN, IL2, IL20, IL20RA, IL21, IL21R, IL22, IL22RA1, IL23A, IL23R, IL25, IL26, IL27, IL27RA, IL2RA, IL2RB, IL2RG, IL3, IL31, IL32, IL33, IL34, IL36A, IL36G, IL36RN, IL37, IL38, IL4, IL40, IL4I1, IL4R, IL5, IL6, IL6R, IL6ST, IL7, IL7R, IL9, IL9R, ILDR2, ILF3, ILK, IMPDH2, INHBA, INPP5D, INS, INSL6, IPMK, IQGAP1, IRAK1, IRAK3, IRAK4, IRF1, IRF3, IRF4, IRF5, IRF7, IRF8, IRF9, IRGM, IRS1, IRX1, ISG15, ISG20, ITGA2, ITGA4, ITGA5, ITGA9, ITGAL, ITGAM, ITGAV, ITGAX, ITGB1, ITGB2, ITGB5, ITIH4, ITK, ITLN1, ITPA, ITPR3, ITSN1, JAG1, JAK1, JAK2, JAK3, JAM3, JARID2, JAZF1, JMJD1C, JUN, JUNB, JUND, KALRN, KANSL1, KAT2A, KAT5, KCNA1, KCNA3, KCNH1, KCNJ15, KCNK5, KCNMA1, KCNN2, KCNN4, KCNQ1, KDM1A, KDM4B, KDM5A, KDM5D, KDM6B, KDR, KEAP1, KHDRBS1, KHSRP, KIF11, KIF1C, KIF20A, KIF5A, KIR2DL1, KIR2DL3, KIR2DS4, KIR3DL1, KIR3DL2, KIT, KLC1, KLF10, KLF13, KLF15, KLF2, KLF4, KLF6, KLF9, KLRB1, KLRC1, KLRC2, KLRK1, KMO, KMT2A, KMT2C, KMT2D, KNG1, KPNA1, KPNB1, KRAS, KRT14, KRT8, KSR1, KYNU, LACC1, LAG3, LAMP1, LAP3, LAPTM5, LAT, LATS1, LAX1, LBP, LCE3B, LCE3C, LCK, LCN2, LCP1, LCP2, LCT, LDHA, LDHB, LDLR, LECT2, LEF1, LEMD2, LEP, LEPR, LGALS1, LGALS3, LGALS4, LGALS9, LHX2, LIAS, LIF, LIFR, LILRA2, LILRA6, LILRB1, LILRB2, LILRB3, LIMK1, LITAF, LMNA, LOX, LPA, LPAR1, LPAR2, LPCAT4, LPL, LPP, LRG1, LRP1, LRP2, LRP4, LRP5, LRP8, LRPPRC, LRRK2, LRTM2, LSP1, LST1, LTA, LTB, LTB4R, LTBP1, LTF, LUM, LY96, LYN, LYVE1, LYZ, MAB21L2, MAD2L1, MADCAM1, MAF, MAFA, MAFB, MAGEA1, MAL, MAL2, MALT1, MANF, MAOA, MAOB, MAP1LC3B, MAP2K4, MAP2K6, MAP2K7, MAP3K14, MAP3K2, MAP3K8, MAP4, MAP4K1, MAP4K2, MAP4K4, MAPK1, MAPK14, MAPK3, MAPK8, MAPK8IP3, MAPK9, MAPKAPK2, MAPKAPK5, MAPT, MARCO, MASP1, MASP2, MATN1, MAZ, MBD1, MBD4, MBL2, MBP, MC3R, MCAM, MCEE, MCEMP1, MCL1, MCTS1, MCU, MDK, MDM2, MDM4, MECP2, MED15, MEF2A, MEF2B, MEF2C, MEFV, MEGF9, MEOX2, MERTK, METAP2, METRNL, METTL14, METTL3, MFGE8, MGAT3, MIA3, MICA, MICB, MID1, MIF, MIP, MITF, MKI67, MKKS, MLEC, MLKL, MLYCD, MMD, MMEL1, MMP1, MMP12, MMP13, MMP14, MMP2, MMP3, MMP7, MMP8, MMP9, MOG, MORC4, MOV10, MPG, MPL, MPO, MR1, MRC1, MRE11, MSI1, MSRA, MST1, MSTN, MT1M, MT2A, MT4, MTA1, MTHFD1, MTHFR, MTMR3, MTNR1B, MTOR, MTR, MTRR, MUC1, MUC4, MUC5B, MUTYH, MVP, MX1, MYB, MYBL1, MYC, MYD88, MYH11, MYLK, MYO3A, MYO5B, MYO6, MYO9A, MYO9B, MZB1, NAA25, NAB1, NADSYN1, NAMPT, NAT10, NAT2, NAT9, NAV1, NCAM1, NCAPD2, NCAPD3, NCF1, NCF2, NCF4, NCOA3, NCOA4, NCOA5, NCR2, NCR3, NDC80, NDN, NDUFV1, NEDD8, NEDD9, NEK7, NELL1, NEU1, NEU2, NEU3, NF1, NFAT5, NFATC1, NFATC2, NFATC3, NFE2L2, NFIA, NFIC, NFIL3, NFIX, NFKB1, NFKB2, NFKBIA, NFKBIE, NFKBIL1, NFYA, NGF, NGFR, NID1, NIN, NINJ1, NKG7, NKX2-3, NKX2-5, NLK, NLRC4, NLRC5, NLRP1, NLRP12, NLRP2, NLRP3, NLRX1, NMT1, NMU, NOD1, NOD2, NOG, NOP2, NOS2, NOS3, NOTCH1, NOTCH2, NOTCH3, NOTCH4, NOX4, NPC2, NPPB, NPS, NPSR1, NPY, NQO1, NR1D1, NR1H2, NR1H4, NR3C1, NR3C2, NR4A1, NR4A2, NR4A3, NRAS, NRG1, NRP1, NSUN2, NTN1, NUBPL, NUCB2, NUCLEOLIN, NUDT15, NUP62, OAS2, OASL, OCSTAMP, OGA, OGG1, OGN, OGT, OLFM4, OLIG3, OMA1, OPA1, OPRM1, OPTN, ORAI1, ORAI3, ORM1, ORMDL3, OSCAR, OSM, OSMR, OSR1, OSTF1, OSTN, OTOR, OTUD1, P2RX7, P2RY11, P2RY2, PADI2, PADI3, PADI4, PADI6, PAEP, PAH, PAK1, PAK2, PAM, PANX1, PARN, PARP1, PARP9, PARVA, PAX5, PBX1, PCNA, PCSK6, PCSK9, PDCD1, PDCD1LG2, PDCD4, PDCD5, PDE2A, PDE3B, PDE4B, PDE4D, PDE7A, PDGFA, PDGFB, PDGFC, PDGFRB, PDHA1, PDHB, PDIA3, PDIA4, PDK1, PDPK1, PDPN, PECAM1, PEG10, PEG3, PEPD, PF4, PFKFB1, PFKFB3, PFN1, PGC, PGD, PGK1, PGLYRP1, PGLYRP2, PGP, PGR, PHEX, PHF19, PHLDB1, PI3, PIAS1, PIAS3, PIK3CA, PIK3CB, PIK3CD, PIK3CG, PIK3R1, PIK3R2, PIKFYVE, PIM1, PIM2, PIN1, PINK1, PIP4K2A, PIP4K2C, PIP5K1C, PIR, PITPNM2, PKD1, PKM, PKN3, PLA2G10, PLA2G1B, PLA2G2A, PLA2G4A, PLA2R1, PLAT, PLAU, PLAUR, PLB1, PLCB3, PLCG1, PLCH2, PLCL1, PLD1, PLD2, PLD4, PLEK, PLG, PLGLB1, PLTP, PLXND1, PNP, PON1, POSTN, POT1, POU2AF1, PPARG, PPARGC1A, PPARGC1B, PPBP, PPM1A, PPP2R3C, PPP3CA, PRC1, PRCP, PRDM1, PRDM16, PRDM2, PRDM8, PRDM9, PRDX2, PRF1, PRG4, PRKACA, PRKACB, PRKCA, PRKCD, PRKCH, PRKCQ, PRKCZ, PRKD1, PRKDC, PRL, PRLR, PRMT1, PRMT5, PRMT6, PROCR, PROK2, PROKR2, PROS1, PROX1, PRX, PSMB8, PSMB9, PSMD14, PSMD7, PSME1, PSORS1C1, PSTPIP1, PSTPIP2, PTAFR, PTCH1, PTCRA, PTEN, PTGDS, PTGER2, PTGER3, PTGER4, PTGES, PTGIR, PTGS1, PTGS2, PTH, PTH1R, PTHLH, PTN, PTPA, PTPN11, PTPN14, PTPN2, PTPN22, PTPN6, PTPRA, PTPRC, PTPRJ, PTPRK, PTPRN, PTPRO, PTPRS, PTX3, PXK, PXT1, PYCARD, QKI, QPCT, RAB22A, RAB25, RAB27A, RAB5A, RAC1, RAC2, RAD50, RAD51, RAD51B, RAF1, RAG1, RAG2, RALGDS, RAMP2, RARA, RARB, RARRES2, RASAL1, RASGRF1, RASGRP1, RASGRP2, RB1, RBFOX1, RBFOX2, RBM17, RBP4, RBPJ, RCAN3, RECK, REG1A, REL, RELA, RELB, RELN, RETN, RFC1, RFX5, RGMB, RGS1, RGS10, RGS12, RGS16, RGS7, RHBDF2, RHO, RHOA, RHOB, RHOC, RHOG, RHOH, RIGI, RIN2, RIPK1, RIPK2, RIPK3, RNASE1, RNASEH2A, RNF2, RNF213, RNF5, RO60, ROBO1, ROBO3, ROCK2, ROR2, RORA, RORC, RP2, RPA3, RPL13A, RPL15, RPL23A, RPL26, RPL31, RPL39L, RPL4, RPL8, RPP14, RPS17, RPS24, RPS3, RPS4Y1, RPS9, RPTOR, RRM2, RSPO1, RSPO2, RTEL1, RUNX1, RUNX2, RUNX3, RUVBL1, RXFP1, RXRA, RXRB, RXRG, RYK, RYR2, S100A11, S100A12, S100A4, S100A6, S100A8, S100A9, S100B, S100P, S1PR1, S1PR2, S1PR4, S1PR5, SAA1, SAA2, SAA4, SAE1, SAG, SAMHD1, SBF1, SCARA3, SCARA5, SCARB1, SCGB1A1, SCO1, SCUBE1, SCUBE2, SCUBE3, SDC1, SDC2, SDC3, SDC4, SDHAF2, SEC61G, SEC62, SEL1L, SELE, SELENOS, SELL, SELP, SEMA3A, SEMA3F, SEMA4A, SEMA4D, SEMA7A, SENP7, SEPTIN9, SERP1, SERPINA1, SERPINE1, SERPING1, SERPINH1, SETD1A, SETD1B, SF1, SF3A1, SFN, SFRP1, SFRP2, SFRP4, SFRP5, SFTPD, SGCA, SGK1, SH2B3, SH2D2A, SH3BP2, SHBG, SHH, SHMT1, SIAE, SIAH2, SIGIRR, SIGLEC15, SIGLEC6, SIK1, SIK2, SIK3, SIN3A, SIRPA, SIRT1, SIRT2, SIRT3, SIRT5, SIRT6, SIX1, SKA3, SLAMF1, SLAMF6, SLAMF7, SLAMF8, SLC11A1, SLC11A2, SLC16A4, SLC19A1, SLC1A1, SLC22A11, SLC22A4, SLC22A5, SLC25A4, SLC26A8, SLC29A1, SLC29A3, SLC2A13, SLC2A14, SLC35B2, SLC38A3, SLC39A8, SLC46A1, SLC4A4, SLC6A12, SLC7A1, SLC7A11, SLC7A5, SLC8A3, SLC9A2, SLFN12, SLIT3, SLPI, SMAD2, SMAD3, SMAD4, SMAD7, SMARCA4, SMO, SMOC2, SMPD3, SMTNL2, SMYD2, SNAI2, SNAPIN, SNRNP70, SNW1, SNX10, SNX19, SNX6, SOCS1, SOCS2, SOCS3, SOD1, SOD2, SOD3, SON, SORT1, SOS1, SOST, SOX11, SOX13, SOX2, SOX4, SOX5, SOX9, SP1, SP3, SP4, SP7, SPA17, SPAG11B, SPAG16, SPARC, SPHK1, SPHK2, SPI1, SPIB, SPP1, SPR, SPRED2, SPRY2, SPTB, SPTBN1, SQSTM1, SRC, SRD5A1, SREBF1, SRSF7, SRY, SSB, SST, SSU72, ST3GAL1, ST3GAL3, ST6GAL1, ST6GALNAC1, ST8SIA1, STAT1, STAT2, STAT3, STAT4, STAT5A, STAT5B, STAT6, STC2, STEAP4, STIM1, STING1, STIP1, STK11, STUB1, STX11, STX6, SUCNR1, SUFU, SULT1A1, SULT1A2, SULT1A3, SUMO4, SUPT20H, SWAP70, SYK, SYVN1, TAB2, TAC4, TAFAZZIN, TAGAP, TAL1, TANK, TAP1, TAP2, TAPBPL, TAT, TBK1, TBP, TBX21, TBX3, TCF4, TCF7, TCF7L2, TCL1A, TCTA, TDO2, TEAD1, TEC, TEF, TERT, TESPA1, TET2, TET3, TF, TFAP2A, TFCP2, TFEB, TFPI, TFR2, TG, TGFA, TGFB1, TGFB2, TGFB3, TGFBI, TGFBR2, TGFBR3, TGIF1, TGM2, THBD, THBS1, THBS2, THEMIS, THY1, TIA1, TIE1, TIGIT, TIMD4, TIMMDC1, TIMP1, TIMP2, TIMP3, TIMP4, TIRAP, TLE3, TLK1, TLR1, TLR10, TLR2, TLR3, TLR4, TLR5, TLR6, TLR7, TLR8, TLR9, TMC2, TMEM147, TMEM187, TMSB4X, TNC, TNF, TNFAIP3, TNFAIP8, TNFRSF10B, TNFRSF11A, TNFRSF11B, TNFRSF12A, TNFRSF14, TNFRSF1A, TNFRSF1B, TNFRSF25, TNFRSF6B, TNFRSF9, TNFSF10, TNFSF11, TNFSF12, TNFSF13, TNFSF13B, TNFSF14, TNFSF15, TNFSF4, TNIP1, TNIP2, TNN, TNPO3, TNRC6A, TNS1, TNXB, TOMM40, TOP2A, TOP3A, TOX, TP53, TPD52, TPH1, TPMT, TPO, TPSAB1, TPST1, TRA2B, TRADD, TRAF1, TRAF2, TRAF3, TRAF3IP2, TRAF5, TRAF6, TRAF7, TREH, TREM1, TREM2, TREX1, TRHDE, TRIB1, TRIM22, TRIM32, TRIM33, TRIM38, TRPA1, TRPC6, TRPM5, TRPM7, TRPM8, TRPS1, TRPV1, TRPV2, TRPV4, TSBP1, TSC1, TSC22D3, TSLP, TSPO, TSPYL4, TTK, TTR, TUBB, TUBB2A, TUG1, TWIST1, TXK, TXNDC5, TXNIP, TXNRD1, TYK2, TYMP, TYMS, TYR, TYRO3, TYROBP, U2AF2, UBA1, UBA2, UBASH3A, UBASH3B, UBB, UBD, UBE2E1, UBE2E3, UBE2L3, UBE2L6, UBE2N, UCHL1, UCN, UCP2, UGT1A1, UGT1A6, UGT1A9, UGT2B7, UHRF1, ULK1, UNG, UQCRB, USE1, USF1, USF2, USP15, USP2, USP4, USP5, USP7, UTRN, UVRAG, VAMP3, VAV1, VCAN, VCP, VDR, VEGFA, VEGFB, VEGFC, VGLL3, VHL, VIL1, VIM, VKORC1, VNN2, VPREB1, VPS37C, VSIG4, VSIR, VSTM1, VTCN1, VWF, WAC, WDFY3, WDFY4, WDR1, WDR27, WDR5, WIPF1, WNT1, WNT10A, WNT10B, WNT11, WNT3A, WNT5A, WNT7A, WNT7B, WNT9A, WTAP, XBP1, XCL1, XCR1, XDH, XIAP, XPNPEP1, XRCC1, XRCC3, XRCC4, XRCC5, XRCC6, YAP1, YES1, YTHDC1, YTHDF1, YTHDF2, YWHAG, YWHAH, YWHAZ, YY1, ZAP70, ZBP1, ZBTB38, ZBTB46, ZBTB7A, ZC3H12A, ZEB1, ZFP36, ZFP36L1, ZFPM2, ZNF141, ZNF292, ZNF311, ZNF333, ZNF644, ZNFX1, ZNRF3, ZPBP2

Column: Table_1.xlsx-Supplementary_Table_5-start; Table_1.xlsx-Supplementary_Table_5-target
Genes (5): CDC42, CTSK, CXCL11, CYP2C19, RELA
